Gene lists read by software from the paper's tables and supplementary files (Rummagene). Names were converted to human gene symbols, whatever the organism studied; row order is not kept.

Genes (13): ATF3, STAT1, IRF9, DDIT3, ACTB, ISG15, RIGI, ASNS, OASL, MX1, IFIT1, ATF4, IFNB1
Column: jvi.01055-24.nxml-TABLE_1-Gene_name

Paper: PMC11494902
